Paper: PMC13704707
Source: Rummagene, which extracts columns of genes from supplementary tables. Genes are given as human symbols even where the study used another organism, and not in the table's order.

Column: v1.xml-Table_1-Gene_Group
Genes (12): DNAJB11, PKHD1, HNF1B, NEK8, ALG8, ALG9, GANAB, FLCN, PKD2, IFT140, PKD1, OFD1
